Paper: PMC8274549
Source: Rummagene, which extracts columns of genes from supplementary tables. Genes are given as human symbols even where the study used another organism, and not in the table's order.

Column: v1.xml--Name
Genes (7): AQP4, GFAP, ITGA6, MAP2, S100B, SLC1A3, SOX9
